Paper: PMC8849967
Source: Rummagene, which extracts columns of genes from supplementary tables. Genes are given as human symbols even where the study used another organism, and not in the table's order.

Column: CMMM2022-2616827.nxml--Gene_name; CMMM2022-2616827.nxml--Gene_ID
Caption: plaques and 117 with downregulation within blue plaques, relative to black plaques (Figure 4(b), **Table 3**  The top 10 upregulated and downregulated mRNAs in patients with PSCSALG8CRADDZFAND6ATF1MED17FPR1CLEC12AALOX5APGCAARG1VPS51H2BC14TAGLNH2AC8SERP1ZNF276RPL38RPS26TRIM25IFITM3
Genes (20): ALG8 ALOX5AP ARG1 ATF1 CLEC12A CRADD FPR1 GCA H2AC8 H2BC14 IFITM3 MED17 RPL38 RPS26 SERP1 TAGLN TRIM25 VPS51 ZFAND6 ZNF276
